Paper: PMC4938657
Source: Rummagene, which extracts columns of genes from supplementary tables. Genes are given as human symbols even where the study used another organism, and not in the table's order.

Column: 2043.nxml--Unnamed_14
Caption: interaction, and the most significant nominally replicated interaction, are listed in Table 3 and **Table 4**  Most significant interactions (overall and among those that were nominally replicated), by condition; BOOSTCHD6CPSEC14L6KTN1NAV3EML1COQ3
Genes (10): ANK2 KCNAB1 KCNK1 OPRM1 OR2H1 OR6B3 OSBPL6 RNLS SORBS2 TMCC3

Column: 2043.nxml--Unnamed_19
Genes (6): ADGRL2 CASQ2 FRMD3 KIRREL3 PPFIBP1 ZNF169

Column: 2043.nxml--Unnamed_20
Genes (9): CFAP61 NXPH1 PCOLCE2 PRSS12 SREBF2 TACC2 VAV1 ZNF248 ZNF773

Column: 2043.nxml--Unnamed_15
Genes (7): CHD6 COQ3 CP EML1 KTN1 NAV3 SEC14L6
